Paper: PMC8303258
Gene lists read by software from the paper's tables and supplementary files (Rummagene). Names were converted to human gene symbols, whatever the organism studied; row order is not kept.

Column: genes-12-00992.nxml--Genes
Caption: and MKI67 upregulated (p < 0.05) in ICI-Responders compared to ICI-Non-Responders, as reported in **Table 4**  Differentially expressed genes between ICI-Responders and ICI-Non-RespondersHLA-DPA1TLR7MMP2CD1CIFNB1MKI67
Genes (6): CD1C, HLA-DPA1, IFNB1, MKI67, MMP2, TLR7
